Paper: PMC7421539
Gene lists read by software from the paper's tables and supplementary files (Rummagene). Names were converted to human gene symbols, whatever the organism studied; row order is not kept.

Column: fsoa-06-582.nxml-Table_1-Gene
Caption: called centrosomal protein 72 (CEP72); an overview of other potential biomarkers is given in **Table 1**  An overview of genes other than CEP72 that have been reported as potential biomarkers for vincristine-induced peripheral neuropathyCYP3A5ACTG1ABCB1ABCC1ABCC2SYNE2MRPL47BAHD1ITPA (OR: 13.23; CI: 1.74–100.65)CochlinCAPG
Genes (10): ABCB1 ABCC1 ABCC2 ACTG1 BAHD1 CAPG CYP3A5 ITPA MRPL47 SYNE2
